Paper: PMC11387488
Gene lists read by software from the paper's tables and supplementary files (Rummagene). Names were converted to human gene symbols, whatever the organism studied; row order is not kept.

Column: 41598_2024_72151_MOESM6_ESM.xlsx-Supplementary_Table_2-Table_S2_NETs-related_genes_included_in_this_study
Genes (154): ACTA2 ACTB ACTG1 ACTN1 ACTN4 ACTR3 AGER AKT1 AKT2 AKT3 ALDOA ANXA1 ANXA3 AQP9 ARPC1B ATG7 AZU1 C3 C5 C5AR1 CAMP CAPZA1 CASP1 CASP4 CAT CLCN3 CLCN4 CLCN5 CLEC6A CLEC7A CORO1A CR1 CSF1 CSF2 CSF3 CTSC CTSG CYBA CYBB DEK ELANE ENO1 FCGR1A FCGR2A FGA FGB FGG FPR1 GAPDH GP1BA GPI GSDMD GSN H2AC1 H2AC4 H2BC1 H2BC11 H2BC21 H2BC3 H3-4 H3C1 H4C1 HAT1 HDAC1 HDAC10 HDAC11 HDAC2 HDAC3 HDAC4 HDAC5 HDAC6 HDAC7 HDAC8 HDAC9 HMGB1 HSPA1A HSPA1L HSPA8 IGH IL10RA IL10RB IRAK4 ITGA2B ITGAL ITGAM ITGB2 ITGB3 LCN2 LDHA LDHB LTF LYZ MAP2K1 MAP2K2 MAP3K7 MAPK1 MAPK3 MMP9 MPO MSN MTOR MYL6B NCF1 NCF2 NCF4 NFKB1 PADI4 PFN1 PGK1 PIK3CA PIK3CB PIK3CD PIK3R1 PIK3R2 PIK3R3 PIK3R5 PLCG1 PLCG2 PPIA PPIF PRDX2 PRKCA PRKCB PRKCG RAC1 RAC2 RAF1 RELA RETN RIPK1 RIPK3 S100A12 SELP SELPLG SERPINB1 SIGLEC14 SIGLEC5 SIGLEC9 SRC SYK TALDO1 TKT TLR2 TLR4 TLR7 TLR8 TNF TPI1 UBA52 VDAC1 VDAC2 VDAC3 VSTM1 VWF

Column: 41598_2024_72151_MOESM6_ESM.xlsx-Supplementary_Table_3-Table_S3_Differentially_expressed_genes_DEGs_between_high-_and_low-_NETs_groups; 41598_2024_72151_MOESM6_ESM.xlsx-Supplementary_Table_3-Unnamed_6
Genes (1237): A1CF A2M AAMDC ABCC3 ABI3 ABRACL ACAP1 ACKR1 ACP5 ACTA2 ACTB ACTG1 ACTR2 ACTR3 ADA2 ADAM8 ADAMTS1 ADAP2 ADCY4 ADCY7 ADGRE2 ADGRE5 ADGRF5 ADGRL4 ADH1C ADIRF ADISSP ADM AFDN AGT AGTRAP AHI1 AIF1 AK1 AKAP12 AKAP9 AKNA AKR1C1 AKR1C3 ALB ALDH1A1 ALDOA ALKAL2 ALOX5AP AMBP ANG ANGPT2 ANGPTL1 ANGPTL4 ANKRD29 ANKRD44 ANXA1 ANXA13 ANXA2 ANXA3 ANXA4 ANXA6 ANXA8 AOAH AOPEP AP1S2 APBB1IP APCS APMAP APOA1 APOA2 APOBEC3C APOBEC3G APOE APOH APOL6 APP AQP1 AREG ARF6 ARGLU1 ARHGAP15 ARHGAP29 ARHGAP30 ARHGAP4 ARHGAP45 ARHGAP9 ARHGDIB ARHGEF12 ARID5B ARL2 ARL4A ARL4C ARL6IP5 ARPC1A ARPC1B ARPC2 ARPC3 ARPC4 ARPC5 ARPC5L ARRB2 ARSL ASAH1 ASGR2 ASS1 ASXL1 ATF3 ATG3 ATM ATP1A1 ATP1B3 ATP5F1E ATP5IF1 ATP5MG ATP5PF ATP6AP2 ATP6V0B ATP6V0D1 ATP6V1B2 AXL AZGP1 B2M BACE2 BAMBI BASP1 BAZ1A BCAM BCAR1 BCL2A1 BEX1 BEX3 BEX5 BGN BID BIN2 BKGD BLVRA BLVRB BMP4 BRI3 BTNL9 C11orf96 C12orf57 C19orf38 C1QA C1QB C1QC C1R C1S C1orf162 C1orf56 C3AR1 C5AR1 C6orf62 C7 CA2 CA9 CALCRL CALD1 CALHM6 CAMTA1 CAP1 CAPG CAPZA1 CAPZB CARD16 CARHSP1 CASP1 CASP4 CAV1 CAV2 CAVIN1 CAVIN2 CAVIN3 CCDC80 CCDC85B CCDC88A CCL14 CCL2 CCL21 CCL3 CCL3L3 CCL4 CCL4L2 CCL5 CCN1 CCN2 CCND1 CCND2 CCND3 CCR1 CD14 CD151 CD160 CD163 CD164 CD2 CD24 CD247 CD300A CD302 CD33 CD34 CD37 CD3D CD3E CD4 CD44 CD48 CD52 CD53 CD55 CD59 CD68 CD69 CD7 CD74 CD79B CD81 CD83 CD84 CD86 CD9 CD96 CDC37 CDC42 CDC42EP1 CDC42SE1 CDC42SE2 CDH5 CDKN1A CDKN1B CDKN1C CDKN2D CEBPB CEBPD CELF2 CETN2 CETP CFAP20 CFAP36 CFD CFDP1 CFH CFI CFL1 CFP CFTR CHMP1B CHST12 CHST4 CIAO2A CIRBP CITED2 CKB CKLF CKS2 CLDN1 CLDN10 CLDN3 CLDN4 CLDN5 CLDN7 CLEC10A CLEC12A CLEC14A CLEC2B CLEC4A CLEC7A CLIC1 CLIC3 CLU CMC1 CMTM3 CMTM6 CNN2 CNN3 CNPY2 CNPY3 CNTNAP3B COL18A1 COL4A1 COL4A2 COL6A2 CORO1A CORO1B COTL1 COX7A1 COXFA4 CPB2 CPVL CREG1 CRHBP CRIM1 CRIP2 CRYAB CSF1R CSF2RA CSF3R CSK CSNK1E CSRP2 CST3 CST7 CSTA CTSB CTSC CTSD CTSS CTSW CTSZ CTTN CX3CR1 CXCL1 CXCL12 CXCL16 CXCL2 CXCL6 CXCL8 CXCR4 CYB5A CYB5R3 CYBA CYBB CYCS CYLD CYP3A5 CYRIA CYRIB CYSTM1 CYTH4 CYTIP CYYR1 DAD1 DBNL DCDC2 DCK DDX17 DEF6 DEFB1 DEK DENND2D DEPP1 DIPK2B DLC1 DLL4 DMKN DNASE1L3 DOCK10 DOCK2 DOCK8 DOK2 DRAM2 DRAP1 DSP DST DSTN DUSP2 DYNC1LI2 DYNC2I2 DYNLL1 EBPL ECHDC2 EDN1 EDNRB EFEMP1 EFHD2 EFNA1 EFNB2 EGFL7 EGR1 EHF EID1 EIF4A2 ELF3 ELK3 EMB EMCN EMP1 EMP2 EMP3 ENG ENO1 EPAS1 EPCAM EPHX1 EPSTI1 ERBB3 ERG ERH ERICH5 ESAM EVI2A EVI2B EVL F13A1 F8 FABP4 FABP5 FAIM FAM107A FAM110D FAM167B FAM241A FAM3B FARP1 FBLIM1 FCER1A FCER1G FCGR1A FCGR2A FCGR3A FCGRT FCN1 FCN3 FDPS FERMT2 FERMT3 FGD2 FGFBP2 FGFR2 FGFR3 FGG FGGY FGL1 FGL2 FGR FILIP1 FILIP1L FKBP2 FLNB FLOT1 FLT1 FMNL1 FNBP1 FNBP1L FOLR2 FOSB FOXN3 FOXP1 FPR1 FPR3 FRMD4A FTH1 FTL FUOM FXYD2 FXYD5 FXYD6 FYB1 FZD4 G6PD GABARAP GADD45A GAMT GAPDH GAPT GAS6 GC GCA GDI2 GJA4 GJB1 GLIPR1 GLIPR2 GLIS3 GLRX GLUL GMFG GMNN GNAI3 GNAS GNG11 GNG2 GNLY GNS GPNMB GPR146 GPR183 GPR34 GPR65 GPRC5C GPSM3 GPX1 GPX3 GRB2 GRB7 GRK2 GRK6 GRN GSN GTF3A GZMA GZMB GZMH GZMK GZMM H1-0 H2AZ1 H4C3 HACD4 HAVCR2 HCFC1R1 HCK HCLS1 HCST HEBP1 HEG1 HERPUD1 HES1 HES4 HHEX HIGD2A HINT1 HLA-B HLA-C HLA-DMA HLA-DMB HLA-DPA1 HLA-DPB1 HLA-DQA1 HLA-DQA2 HLA-DQB1 HLA-DRA HLA-DRB1 HLA-DRB5 HMGA1 HMGB2 HMGN3 HMOX1 HNRNPF HOMER2 HOOK2 HOPX HSD17B2 HSP90AB1 HSPA1B HSPA8 HSPB1 HSPG2 HTRA1 HYAL2 HYI ICAM3 ID1 ID3 IDS IER2 IER5 IFI27 IFI30 IFITM2 IFITM3 IFNG IFNGR1 IFNGR2 IFT22 IFT43 IFT57 IGFBP4 IGFBP5 IGFBP7 IGSF6 IKZF1 IKZF3 IL10RA IL10RB IL16 IL18 IL1B IL2RB IL2RG IL32 IL33 IL6ST IL7R INSIG1 INSR IQGAP1 IRF8 ISCU ISG15 ISYNA1 ITGA10 ITGA4 ITGA6 ITGAL ITGAM ITGAX ITGB1 ITGB2 ITGB7 ITIH2 ITM2C JAG1 JAM2 JAML JCHAIN JPT1 JUN JUP KCNAB2 KCTD12 KDR KIF12 KIF9 KLF2 KLF6 KLRB1 KLRC1 KLRD1 KLRF1 KRT10 KRT18 KRT19 KRT7 KRT8 KRTCAP2 KRTCAP3 KTN1 LAIR1 LAMA4 LAMB1 LAMB2 LAMTOR4 LAPTM4A LAPTM5 LAT LAT2 LCK LCP1 LCP2 LDB2 LDHA LDLR LDOC1 LEAP2 LEPROT LGALS1 LGALS2 LGALS3 LGALS4 LGALS9 LGMN LHFPL6 LIFR LILRA2 LILRB1 LILRB2 LILRB3 LILRB4 LIMA1 LIMCH1 LIMD2 LIMS2 LIPA LITAF LMAN1 LMCD1 LMNA LNPEP LPXN LRP1 LRRC25 LSP1 LSR LST1 LTB LTBP4 LTC4S LURAP1L LXN LY6E LY86 LY96 LYN LYST LYZ M6PR MACROH2A1 MAGED2 MAGI1 MAP1LC3A MAP3K13 MAP3K8 MAPK1 MAPKAPK3 MARCKSL1 MARCO MAT2A MATK MBNL1 MBP MCL1 MCUB MDK MEIS2 MFGE8 MFSD1 MGLL MGMT MGP MGST1 MGST2 MGST3 MIF MKKS MMP7 MMRN1 MMRN2 MNDA MOB1A MORN2 MPC2 MPEG1 MPST MRC1 MRFAP1 MRPL32 MS4A4A MS4A6A MS4A7 MSN MSR1 MT-ATP6 MT-CO3 MT-CYB MT-ND1 MT-ND4 MT-ND4L MT-ND5 MT1E MT1F MT1M MT2A MTHFD2 MTUS1 MYC MYCT1 MYH9 MYL12B MYL9 MYO10 MYO1C MYO1F MYO1G MYO6 NAAA NABP1 NAGK NAIP NAMPT NBEAL1 NCF1 NCF2 NCF4 NCKAP1 NCKAP1L NCOA4 NCOR2 NCR3 NDRG1 NDRG2 NDUFB4 NDUFC1 NDUFC2 NDUFS5 NECTIN2 NEDD9 NES NFIA NFIB NFIC NFKBID NHERF2 NKG7 NNMT NOSTRIN NOTCH4 NOVA1 NPC2 NPDC1 NR0B2 NR2F1 NR2F2 NR4A1 NR4A2 NR4A3 NRN1 NRP1 NRP2 NUAK1 NUCKS1 NUP214 NUPR1 OAZ1 OCIAD2 OGFRL1 ONECUT1 OSBPL8 OSTF1 OTULINL P2RY13 PABPC1 PAG1 PAK1 PALMD PARVG PAWR PAXX PBX1 PCBP1 PCDH17 PDE2A PDGFD PDLIM1 PDZK1IP1 PEBP1 PECAM1 PERP PFN1 PGK1 PGLS PGRMC1 PHACTR1 PHF14 PHGDH PHLDA1 PIK3AP1 PILRA PIM1 PIM3 PIP4K2A PKHD1 PKIB PKIG PKM PLAAT4 PLAC8 PLAC9 PLAT PLAUR PLBD1 PLD3 PLD4 PLEK PLEKHA5 PLEKHB2 PLEKHO1 PLK2 PLLP PLPP1 PLPP2 PLPP3 PLTP PLVAP PLXDC2 PMAIP1 PMEPA1 PNRC1 PODXL POLR2I PON2 POU2F2 PPDPF PPFIBP1 PPIC PPP1CA PPP1CB PPP1R10 PPP1R14A PPP1R16A PPP1R18 PPP2R5C PPT1 PRDM1 PRDX2 PRDX4 PRELID1 PRF1 PRKCB PRMT1 PRMT9 PRNP PROCR PROX1 PRR13 PRSS23 PRXL2A PSAP PSMB10 PSMB5 PSMB8 PSMB9 PSME1 PSME2 PSTPIP1 PTAFR PTGDR PTGER2 PTGER4 PTMS PTP4A2 PTPN18 PTPN22 PTPN6 PTPN7 PTPRB PTPRC PTPRE PTPRK PYCARD PYHIN1 RAB13 RAB25 RAB31 RAB32 RABAC1 RAC2 RAMP2 RAMP3 RAP1A RAP1B RAP2B RAPGEF5 RARRES2 RASD1 RASGEF1B RASSF5 RASSF9 RBM3 RBP1 RBP4 RBP7 RBPMS RCSD1 RDX REL REXO2 RGCC RGS1 RGS10 RGS16 RGS18 RGS19 RGS2 RGS3 RHOA RHOB RHOF RHOG RHOH RIN3 RIPOR2 RNASE1 RNASE6 RNASET2 RND1 RNF130 RNF149 RNF166 RNF213 RNF5 RNPEPL1 ROBO4 RPL24 RPL28 RPL3 RPL31 RPS10 RPS27L RPS4X RPS4Y1 RPS6KA1 RRAGA RRBP1 RTL8A RTL8C RUNX1T1 RUNX3 S100A10 S100A11 S100A13 S100A14 S100A16 S100A4 S100A8 S100A9 S1PR1 S1PR4 SAMD3 SAMD9 SAMHD1 SAMSN1 SAP18 SARAF SASH3 SAT1 SAT2 SBDS SCGB3A1 SCGN SCIMP SDC3 SDCBP SEC11C SEC62 SELENOM SELENOP SELENOT SELENOW SELL SELPLG SEMA6A SERINC2 SERP1 SERPINA1 SERPINA4 SERPINA5 SERPINA6 SERPINB1 SERPINB9 SERPINF1 SERPING1 SERPINH1 SERTAD1 SFRP5 SFT2D1 SH2D1A SH2D2A SH3BGRL SH3BGRL3 SH3BP1 SH3KBP1 SH3YL1 SHKBP1 SIGLEC7 SKAP1 SKAP2 SKP1 SLA SLC11A1 SLC12A2 SLC16A3 SLC17A4 SLC25A4 SLC25A5 SLC25A6 SLC37A4 SLC38A2 SLC40A1 SLC43A2 SLC4A4 SLC7A7 SLC8A1 SLCO2A1 SLPI SMAP2 SMCO4 SNAI1 SNCG SNRPN SNX10 SOCS2 SOCS3 SOD1 SOD2 SOD3 SORBS2 SORL1 SOX17 SOX18 SOX4 SOX9 SPAG16 SPARC SPARCL1 SPATS2L SPI1 SPINT2 SPN SPON2 SPP1 SPRY1 SPTAN1 SPTBN1 SQSTM1 SRGN SRP14 SRPX SSR1 ST8SIA4 STAT3 STC1 STK17A STK17B STK4 STX11 STXBP2 SWAP70 SYK SYNE2 SYNPO SYTL1 SYTL3 TACC1 TACSTD2 TAGAP TAGLN TALDO1 TAOK3 TAP1 TAPBP TASL TAX1BP3 TBC1D10C TBXAS1 TCEA3 TCEAL4 TCEAL9 TCF4 TCIM TESC TFF3 TFPI TFRC TGFB1 TGFBI TGFBR2 TGM2 THBD THEMIS2 TIE1 TIMP1 TIMP3 TINAGL1 TIPE2 TJP1 TKT TLR2 TM4SF1 TM4SF18 TM4SF4 TMC6 TMEM167A TMEM204 TMEM205 TMEM255B TMEM59 TMEM88 TMEM97 TMEM98 TMIGD2 TMSB4X TNF TNFAIP3 TNFAIP8 TNFRSF12A TNFRSF1B TNFSF13B TNS1 TNS2 TOR1AIP2 TPI1 TPM1 TPM2 TPM3 TPP1 TPPP3 TRAF3IP3 TRIM22 TRIM38 TRIM47 TRIP6 TRMT112 TSC22D1 TSC22D4 TSHZ2 TSPAN4 TSPAN7 TSPAN8 TSTD1 TTC38 TTR TTYH1 TUBA1B TUBB2A TUBB4B TWF2 TXK TXN TYMP TYROBP UACA UBA52 UBC UBE2D1 UBE2D3 UBE2F UBE2L6 UCP2 UGT2B15 UNC93B1 UQCRQ VAMP8 VASP VCAN VGLL4 VIM VKORC1 VMA21 VMO1 VMP1 VSIG2 VSIG4 VSIR VTN VWA1 VWF WAS WDR1 WFDC2 WIPF1 WWTR1 XCL1 XCL2 YBX3 YWHAH YWHAZ ZAP70 ZBTB20 ZC3HAV1 ZEB2 ZFAND5 ZFP36 ZFP36L2 ZFYVE21 ZKSCAN1 ZNF331 ZNF385A ZYX

Column: 41598_2024_72151_MOESM6_ESM.xlsx-Supplementary_Table_6-Table_S6_Genes_in_the_MEblue_module
Genes (324): A2M ACTA2 ADAM8 ADAMTS1 ADM AKAP12 AKNA AKR1C1 ALB ALOX5AP ANGPT2 ANGPTL4 ANKRD29 ANXA1 ANXA2 ANXA3 ANXA6 APBB1IP APOA2 APP AQP1 ARF6 ARID5B ARL4C ATF3 ATP1A1 ATP1B3 ATP5IF1 BAZ1A BCL2A1 BTNL9 C1orf56 C5AR1 C7 CAMTA1 CAV1 CAVIN2 CCDC80 CCDC85B CCL2 CCL21 CCL3 CCL3L3 CCN1 CCND2 CCR1 CD14 CD24 CD34 CD37 CD44 CD59 CD69 CD7 CD79B CD83 CD9 CDC42SE1 CEBPB CEBPD CETN2 CFTR CHMP1B CHST4 CNN3 CNPY2 CRIM1 CRIP2 CRYAB CSF2RA CSF3R CSTA CX3CR1 CXCL2 CXCL6 CXCR4 DAD1 DENND2D DEPP1 DSP EDN1 EFEMP1 EFNB2 EGR1 EHF ELF3 EMCN EMP1 EMP3 EPCAM ESAM F13A1 FABP4 FAM107A FAM3B FCN1 FGFR2 FILIP1 FILIP1L FOSB FPR1 FRMD4A G6PD GAPDH GAS6 GC GCA GJB1 GLIPR2 GLIS3 GMNN GSN GZMH H1-0 HCLS1 HEBP1 HES1 HHEX HINT1 HLA-C HMGB2 HMGN3 HNRNPF HOPX HSP90AB1 HSPA1B HYAL2 IER5 IFITM2 IFNGR1 IGFBP5 IGFBP7 IL10RB IL1B IL2RB IL7R INSIG1 IRF8 ITGA10 ITGAM ITGAX ITGB7 JAG1 JAM2 JUN KLF6 KRT10 KRT19 KRT7 KRT8 LAMA4 LAMB1 LDLR LDOC1 LGALS4 LHFPL6 LIMA1 LMCD1 LTBP4 LXN MAGED2 MAP3K13 MAP3K8 MATK MBP MCL1 MEIS2 MFGE8 MGP MGST2 MMP7 MMRN1 MNDA MTHFD2 MYC NAMPT NCF2 NCF4 NCR3 NDRG1 NDRG2 NDUFS5 NEDD9 NNMT NOVA1 NR4A1 NR4A2 NR4A3 NRP2 NUAK1 NUPR1 OGFRL1 PAG1 PALMD PCDH17 PDGFD PDLIM1 PECAM1 PHACTR1 PHLDA1 PIM1 PIM3 PIP4K2A PKHD1 PKIB PLAC9 PLAT PLAUR PLVAP PLXDC2 PMAIP1 PMEPA1 PNRC1 PODXL PPP1CA PPP1R10 PPP1R14A PRMT1 PRNP PROCR PRSS23 PSME2 PTGER2 PTPRB PTPRE RAB32 RAMP3 RAPGEF5 RASD1 RASGEF1B RBPMS REL REXO2 RGS1 RGS16 RGS2 RHOB RHOF RIPOR2 RND1 RNF149 RPS6KA1 RRAGA S100A11 S100A14 S100A16 S100A4 S100A8 S100A9 SAMSN1 SAP18 SCGB3A1 SEC11C SELPLG SERPINA1 SERPINB1 SERPINB9 SERTAD1 SFRP5 SLC11A1 SLC12A2 SLC17A4 SLC38A2 SLCO2A1 SOCS2 SOCS3 SOD1 SOD3 SOX17 SOX4 SOX9 SPARC SPARCL1 SPATS2L SPN SPP1 SPRY1 SPTAN1 SPTBN1 SRPX STC1 STK17B STX11 SWAP70 SYTL3 TACC1 TACSTD2 TAGAP TCEA3 TCF4 TCIM TESC TFRC TGFBR2 TGM2 THBD TIMP1 TIMP3 TLR2 TM4SF1 TMEM88 TMEM97 TMEM98 TMIGD2 TNFAIP3 TNFRSF12A TPM1 TPM2 TSC22D1 TSHZ2 TSTD1 TUBB2A UQCRQ VCAN VIM VWF WAS ZAP70 ZFAND5 ZFP36 ZFP36L2 ZFYVE21 ZKSCAN1 ZNF331

Column: 41598_2024_72151_MOESM6_ESM.xlsx-Supplementary_Table_7-Table_S7_Three_types_of_the_combination_of_machine_learning_algorithms_generate_related_genes
Genes (38): ANXA6 ATF3 C5AR1 CETN2 CX3CR1 DENND2D FABP4 FOSB GAS6 GLIS3 HEBP1 IER5 IFITM2 IFNGR1 ITGB7 LAMA4 MAGED2 MAP3K8 MGP MYC NAMPT NR4A1 NUPR1 PHLDA1 PMEPA1 PPP1CA PPP1R10 PRNP RASD1 RRAGA SERTAD1 SOCS2 STC1 THBD TMEM97 UQCRQ ZFAND5 ZFP36L2
